Paper: PMC5940770 (part 5 of 49)
Gene lists read by software from the paper's tables and supplementary files (Rummagene). Names were converted to human gene symbols, whatever the organism studied; row order is not kept.

Column: 41598_2018_25357_MOESM4_ESM.xlsx-Pathway_database-Unnamed_10
Caption: we queried the induced DE genes in the MSigDB database32. Nine of the top 1**5**  Supplementary table 5
Genes (1697): NFATC1 MAP2K6 MAP2K2 RORB DDX25 GAB2 METTL1 INTS6 NAP1L4 RAD9A LOX PTGDR DYRK2 CASP1 BMP10 COPZ1 POLD1 APOB CPLX2 PLA2G5 HDAC9 GNB1 ATP6V0E1 IGFBP5 MBNL1 ADORA2B CYP2B6 PIK3R3 MED24 ITPR2 CTSA QSOX1 EZR CARD11 KRAS LIMA1 BLOC1S1 GTF2F2 ARFIP2 SDHD MCM2 MYH10 S100P CST7 CA2 IFNGR2 BRCA1 FSHB PIGM CYTH2 DUSP6 FADS1 AGO1 COL25A1 GAD2 RPL13A ABCB6 CHRM5 AKR1B1 NMU PDHB CSH2 HDAC10 SLC7A11 STRADB CCT8 INHBC SIRPG IRAK2 FAAP100 P2RY14 ATXN1 AKAP6 CCNE2 DDX54 C3AR1 ARAP1 BCAR1 CSTF3 HES1 SLC46A1 RAB3A AMPH MAP2K3 GGT7 KAT5 POLR2J RTP4 CAPN6 CLDN15 SEMA4A SLC17A5 SLC13A2 GSTM1 C5 CACNA1E NEFM ANAPC2 PANK2 BAX CDK9 MAPK14 ACD CEBPG HADHB CFI CAPNS1 GNA13 PFKFB2 BMP4 PPP1R1B GPX1 C5AR1 BDKRB2 ABL2 METAP1D AP1G1 CDC23 KIF2B STT3B SELE PTS PSMA4 BMP15 AMACR FGF22 DFFB ITGA1 TREH ALS2 GEMIN2 DUSP10 ANP32E EREG CDK5R1 STX5 MAPKAPK5 GEMIN7 PNMT RALBP1 BTC HMGCS1 SEC63 ARHGEF18 AIFM1 POLD3 SLC31A1 HADHA IL3 KIF3B COPE C1S AHSG CRY1 PSMA2 HMMR ATP6AP2 ARID1A BNIP3 LASP1 NFKBIB TLR7 NHEJ1 DPM3 GZMB AP2B1 MRPS11 CDKN2D LLGL1 DAPK2 DYRK3 CENPF URI1 DBT SULT1A3 ACTR1A APBA1 PAFAH1B1 ALB GRSF1 KPNA6 B3GALT2 BAAT TNF GPHN EXTL2 MYO9B SMG7 SLC22A2 GALK2 CARTPT GLIS1 TRADD MPP1 BAK1 SERPINA6 SLC20A2 IL15 DERL1 ESPN GNAI1 GTF2I AMTN CD28 QDPR DNM2 CACNB3 IFNA16 PSMA3 RHOA CAMK2G AFAP1L2 CIDEA COPG2 IGHMBP2 PPCS GMPS LRP1 ADGRB1 FUT9 SCN5A MARCKS NRBP1 KAT2A CACNA2D1 CPA2 PAK5 PMS2 BRCC3 C4BPB GRIA4 ATP1B4 SLC29A2 PITPNM1 RPA2 SLC12A9 FLAD1 EXOSC6 GNB2 CLN5 ALDH1A1 TCP1 GTPBP4 MRPL55 HNRNPAB AIF1 POLB NME2 ACTL7A CLCF1 CHST3 MAP3K6 ALAD ADAM29 ORC5 CAMK2B B4GALT3 ACO1 CLDN3 KCNK4 CNOT3 AHR NR3C2 KCNE1 MLYCD ARFGEF2 PTPN2 GPAA1 IFNB1 CHST9 HLA-DPA1 GRM7 RPS21 POLR2E ADCY4 BAD MAGEE1 NBN ATP6V0D1 CLTC ALG3 CYP2C18 SPRR2B LSM10 ARIH2 ARID5A RFC1 SNAP29 AURKB ISG20 ABCA9 ALG12 EIF4G2 CYP2A6 SFTPD ENG SYCP3 CBS RFC3 B4GALT7 ANGPTL2 CYP17A1 CDC40 SLC1A2 ROBO2 UBE2F JAK1 TMED10 SLCO1B1 ID3 HSPA8 ATM G3BP1 PYCARD DNASE1L2 GNE HELLS H2AZ1 MAP3K1 BEST1 SRC ST8SIA5 CADM1 POLM TBCD CYP39A1 GLP1R ABL1 HSD17B4 COLEC10 PAK2 CSRP3 ERCC2 DLGAP5 GRK1 CDO1 GNB5 POLE4 CIITA PRKACG CD19 MBTPS1 NF2 ADRA1D ANG SMC3 COX17 CEBPB PRKAA1 BCKDHB AGT PPP1CA CCR6 FRAT2 SUPT4H1 IDH1 CHN1 UGT1A7 CDC16 NUP205 APOA2 INHA IL1R1 TGFB3 CDC42BPG SOD1 RAB6A PTH TAF5 GAS2 NEB NAGPA GLMN CENPQ ELF1 HDAC7 ERC1 TGFB1 CASP8 AP1S1 CHN2 ARFGEF1 FYN ARPC4 ITGAL CROCC ARAF SLC15A2 GSK3A SMAD4 ITGB2 SAC3D1 PNLIPRP2 ADD1 MED13 CASP2 RAP1B CASP4 AP4B1 CERK IFI16 NAPA BAIAP2 ITGB3 EPGN CHEK2 LDLR DUSP9 LIPA EXOSC5 ADORA2A DZIP3 SKIL CACNG4 COL4A5 TRPC6 APOA5 AQP9 GRIK5 UGP2 CAV3 CDC42 ADI1 SLC25A1 ATP5F1C IL2RA ALDH5A1 GAA NME1 KIF5B CCND1 SF3A3 GALNT5 ANGPTL4 AKT1 AKT3 BCL2L1 ABCA6 ARHGEF5 RPS27A HSP90AA1 ADRB1 ATP2C1 ORC3 CD4 ARCN1 SMUG1 SLC44A2 SCN1B NTN1 CCL19 NAA16 MTMR2 RAD50 CTNNB1 EPB41 ARF1 ARHGEF16 SLC37A4 SREBF1 PPP2CA CCND2 SLCO1A2 ID2 MASP2 CA5B CYFIP1 AGAP1 ABCA3 ADAMTS13 EIF2B3 ADRM1 ATP6V0B HSPB7 ABCG2 CTBP1 PPP2R1A PSMA6 NR0B1 ATF4 CARM1 IGF1R ACTN4 NF1 AKAP3 UBA52 EIF5 GSTT1 MRPS28 COL1A2 MTAP ARHGAP11A CHP2 APP C4B MALT1 HLA-DOA ATP1A2 TNFRSF17 MTNR1A PPP2R3B ADRA2B NCBP2 SUPT5H HNRNPR CBLB PCSK9 PRKCSH MCM3 FCSK ARPC1B FUCA1 AP1AR CXCL12 BCL2 ATF7IP MRE11 MAPK7 AKT1S1 TAS2R4 UGT2B11 MADD ACOT4 NPPA CALM1 GABRP CHST2 CYP2C19 SPINK5 SLC16A7 CEBPA LMAN2L COPB1 KLRD1 DHFR CASP8AP2 CD47 KPNA3 AMT COX18 CUL1 SYTL1 ENPP7 GHSR HLA-DQA1 MFN2 LAX1 PSTPIP1 KNTC1 ALDH1A2 CAPNS2 APOL3 ELANE KNL1 POP1 ADRB3 CYP3A43 AQP8 ABCB8 TLN1 DUSP1 ANKRD1 APC2 CSTF1 OPRL1 MPL TSHB CD79A ALDH3A2 SHROOM1 PF4 CLN3 GPC1 UGDH EXOSC2 DYNLRB1 PGLS GNG13 AXIN2 CPOX MID1IP1 MTMR3 AVPR1B ADCY7 CTH PRKCI RIPK2 E2F1 CFL2 ATP5PB F2 H6PD AVEN GYG2 C8B NHP2 DGKD SLCO3A1 MIF PNP CDKN1A CLEC4M IL12RB1 SP100 NAP1L3 ACTL6A AQP1 CCDC88A CTNS MSH3 MCM4 ERCC6 GRIN2A EPS15 PIGZ DRG2 MCM7 TOP2A SLC34A1 CDKN2A AUH GTF2H1 RAB14 CYP7B1 LIF GRB2 PLAU IL2RG ACVR2B CRKL DDX11 BSG SQSTM1 AGGF1 RIPPLY1 HUS1 GABRB2 ART1 AIMP1 ADCY5 DEK ANP32A EDF1 USH1G PEX16 GRIN1 NR1H3 CALML3 NFYA UBE2V1 ATP6V0A4 DYRK1A ALDH2 PCYT1A NFKBIE GNG10 MGAT2 FARSB BRAP DRC4 PRKAR1B NFKBIL1 FNTA ERN1 HPGD IDH3G AKR1D1 PRMT8 TOMM34 PDC CAPN3 FZD1 CRIPTO MAP3K5 PROK2 F13A1 NMUR2 AP1M2 CD80 NDC80 FAF1 GRM4 MAN2B1 SLC22A12 CDA FGA KCNJ6 DOCK1 NCK1 CSK CHUK MBD3 PSMB2 MACROH2A1 GCNT1 PDHX CD40LG FEZ1 CSNK1A1 CLN6 CHRNA7 CACNA1D NKRF MXI1 TSC1 AKR1C4 NPTN CDC42EP2 LIPF OPN4 CEP290 AIFM2 ENPP1 AK2 PLA2G2D IRAK1 ATP2B2 GTF2E2 IL2RB CHST12 AKR1C2 ACSM4 VEGFB HDAC3 MED30 DUSP4 TLK2 PLA2G2A BCAT1 SMAD2 AVPR1A MDM2 H2AC6 EIF1 IFNAR1 PABPC4 FCGR3B GADD45G GALR3 MYBPC3 DVL3 GAL3ST1 FUBP1 ENO2 GCNT4 GP1BA PEG10 RPP30 MYT1 FOS ARHGEF2 CPT1B CLN8 IL18 CYP7A1 CREBBP ADRA2A MAPK1 CCL22 NOLC1 JAK3 ALK COL15A1 IFNA5 SUN2 EIF2B1 ARG1 AKT2 CDK1 ABCC6 HRAS CCNH ST3GAL5 NKTR BAG5 CPD LYN EPAS1 COX10 P2RY10 MUC2 CLCN3 FGD4 CHRNA9 APLN PPT1 ADORA3 HDAC1 ADAM12 FGF4 GSTZ1 POLA1 CDKN3 GHR ERCC4 HGF MAPK12 AGRN SMARCA1 NTHL1 DNM1 HDAC5 CRIM1 GCK MYL2 SCAMP1 ALDOC SFSWAP CHRNA3 HBE1 EIF4A1 NGLY1 NRAS HLA-C CD34 PAH ANXA10 HDAC11 DDR1 SIRT5 FGF10 RBX1 KCNMB4 NR2E3 STARD3 SYK KMO GRIK2 TGFB1I1 ADH1B MAP2K1 IL10 MACROH2A2 CAMK1G TIMM50 FEN1 GLI1 ABCB11 SNRPF ACSS3 CLTCL1 AOC3 DAZ1 ATP7B SRSF10 PURA PKHD1 CNTN1 BLZF1 PRIM2 DSCAML1 KRT19 ST8SIA1 HBA2 DLL4 RARA CD24 TUBGCP5 ABCA8 HLA-DQA2 NPAS2 PCSK1 NR2F6 CCND3 ZCRB1 PECAM1 ACADS VPS9D1 ADCY6 GOT2 SLC9A6 CFD COL4A3 IL12B CD83 ADM DGKI BCL10 MAPT RPA4 ALAS1 ANAPC5 UXT ADH6 GMPPB GOLGA5 LCK ARPC5 NDUFAB1 CASP7 AKR7A3 DLL1 DCT IDH3B CSPG4 CCT8L2 ASPRV1 HMGA1 EIF5A MYL5 IPO5 OCLN B4GALNT2 ADCY9 PLOD2 PSMA1 RARRES2 ELL ANAPC10 CD248 PIK3C2A CCL16 LAMB2 DDX39A ETNK1 EIF2B2 PRKAR2A ALAS2 CFH SMC4 SKP2 KCNA4 H1-4 FH DNALI1 ITGB1 F12 KIF11 AKAP11 IL6ST POLR2G PPP1R15A EIF3I RHCG PDE4A ACVR2A EIF2B4 PACSIN3 ITGA4 GGT6 NLRP3 PIGF DPM1 ORC4 PKLR LSM2 TAS2R3 ISG15 CRNKL1 GPC5 MTHFD1L EP300 POLR3A H2BC1 MED16 ATP2A3 PARD6A CERS1 KCNIP2 TLR3 CBY1 SF3A2 FSTL1 CD8A GCLC OGN KEL GCG PPP2CB INPP5B CALCA MAVS GRAP2 HLA-G PLCB2 BCKDK ASF1A FECH PDE1B ATP5F1E HPSE NUP133 COPB2 ATXN3 PAK1 SLC39A2 PRKACB NFE2L1 ITGA2 LIMS3 CYP2C9 BCL2L11 GLE1 MOGS DIS3 SLC38A2 CORIN ANAPC11 DNA2 APC MAP2K4 TNNT2 ADIG SUV39H2 MAGOH HEXA SLC2A3 CRTAM CTTN EIF2B5 SULT1C2 ATP6V1E1 RTN4RL2 MGAT4C CCNA2 NFKB1 JUN ATP6AP1 H2AC7 CABP4 OTX2 IL1RAP IFNK HLA-DPB1 BRDT CLOCK PLA2G2F EDA ADCYAP1 NCOA3 ARHGEF12 AP3S1 GCLM SGCG EXOC8 IL21 ERCC1 STAT1 COG7 BIRC2 MAPK3 KAT6A USP53 SLC22A4 PTPRJ PPARA MAPK9 CD209 IL1R2 FGF23 IFNAR2 ATP7A POLG ACOX3 ADAM10 ATP1A1 ADRA1A AMFR CA3 SORL1 NUP155 PSAP BRAF CDH12 CELF1 NQO1 RSAD2 PRG3 PNOC GFRA3 ITGAD PPEF2 CHRNB4 BARD1 AKR1C1 PRKAR1A CALM3 ALDH6A1 PSMD10 BCL6 KCNAB1 ARL1 DGUOK SLBP COL12A1 DDX43 FANCC MYL9 TAOK2 HNF4A RAP1GAP SPTAN1 FAS UNC5A B3GALNT1 PSMA5 IFNA17 ASIC4 DDX18 CHRNA1 LAYN PTCH1 PEX19 HS3ST6 POLR1A TRIB3 TRAF6 CYP46A1 CDIPT RHO MAP3K9 BGN YWHAG EARS2 CPB2 MYO3A MAP3K14 ACYP2 ARIH1 C2 ADH7 PRMT7 SEC61B PGLYRP3 SLC29A1 CASP14 BTG3 GSK3B CBX5 MBOAT4 GNAS CORT GNG3 NAMPT C1GALT1 CASP9 NRG1 KAT6B DFFA AKAP9 DCTN2 CDK2 ATP2A1 DVL2 CDH13 LYST B4GALNT1 ATP5ME ORM1 RAC1 ATP6V1C1 CASP3 JAK2 CSTF2 IDI1 GNPDA1 SLC1A1 FARS2 CXCL10 ATP2B3 CDKN1B CSF2 CLASP1 RELA INS TAOK3 NOD1 MYL6B PGM2 ARSH HSD3B7 GRK5 CCN2 RTP3 CERT1 DMD CHEK1 AURKAIP1 GAPDH ELOVL2 GJA1 BTK REN MYH11 CACNB4 CREB1 GYS2 GHRL ARPC3 SLC17A2 ASL ARHGEF10L APOC3 SLC5A1 RAB7A TNFSF12 INHBA QTRT1 ACTC1 PIK3C3 SLA2 F3 BTF3 ALDH3B2 CD40 BECN1 OR10A4 HSD3B2 COX15 GSR DGKE EIF4E2 PREX1 SLC6A2 SCTR ARSL DAP CHGA SLC35A1 SAA1 IDO1 CSNK2A2 SLC23A2 ACAT1 CYP2J2 ELN POLR3G CDC45 ACP5 APPL1 EXOSC7 CHRM1 CHRM3 DEFA5 CHRNB2 PSEN1 NRP2 NGF CHAF1B CD3D PTPRC TNK2 ENTPD1 PCDHB14 SMARCE1 SLC38A4 GSTM3 POLR1C MAPK8 ARSK BIRC5 TERT CDKN2B LAMP2 CD2 GSTA1 HYI CDKN2AIP IL5RA IFNG APEX1 COL13A1 SHROOM2 PLCB1 BRS3 BACE2 GMPR BCL3 BTG4 ANXA5 ELK1 ARHGAP27 ADCY8 FGF8 CD3E MED18 IL7 AGPAT5 HK3 MAN1A1 PTPA LPIN3 SPHK1 NRAP RAF1 KARS1 GNG12 HIPK3 PPARGC1A TYMP GALE DCTN1 ATF5 SERINC1 CNTN4 FBLN2 AZU1 CALML6 ALDH7A1 KCNC3 ST6GALNAC6 NECTIN1 FASLG CLASP2 GRIK4 MAP3K7 GLA F2R IRAG2 TUBA1C ATP5PO SLC13A3 CCKAR MYLK ACVRL1 CAV1 GUSB SET PMP22 PI4KB AGER COL2A1 FOXC2 CNOT6 ERCC8 APOE NCOA2 CDK4 CDS2 ATR ALG14 CACNA1H ELOVL4 AK3 SLC10A2 CHMP7 QTGAL GJB2 E2F3 ABCC5 IL31RA CPSF7 BAIAP3 PYGB ANGPTL3 GNA15 CACNA1S ATP6V1B1 GRIN2C EFNB3 GNAI2 TSG101 XRCC4 ATP6V1A MTSS1 ARHGDIB SUPT7L NOTCH3 PRKCB PIK3CA UCHL1 ADGRV1 AP2A2 EDNRA IL4 CSGALNACT2 SLC16A8 DOCK4 ANLN FOXP3 ACIN1 KIF22 CD247 TKFC CRMP1 CYP27A1 GUCY2D IFNL1 INSR PROS1 ACTN3 ASIC2 CA4 NR5A1 BMAL1 PRLR SRD5A2 ADRA2C CYP11B2 NSUN2 UBB HBEGF ANXA4 HLA-DRB1 GCA CLDN16 CARD9 BDH2 AGPAT2 TICAM1 SLC30A8 CLCN2 RUVBL2 NUSAP1 PRKCA PCDH15 GPI KRT18 RNASE1 CXCR4 THRA BUB3 ZBTB16 LNPEP BORCS8-MEF2B FGF6 APOA4 C9 CYLD CDC42EP4 CAMK2D COMMD7 GBP1 MRPL42 PIGG GRIN2B TLR8 SLC22A16 AKR1C3 RCC1 CAPN1 RPS6KB1 COPA SCN4B PML APOBEC3G FXYD2 PPOX P3H4 SGMS2 ABI3 USE1 FURIN KLF4 ME1 EIF2S1 NCAPH LALBA CALR CYP21A2 LMOD1 CSGALNACT1 ALDH4A1 GTF2H4 KHDRBS1 KCNC1 ANKH CSPG5 PTGIR PDK3 CBL MED1 MYO7A UGT1A10 FGF3 NPM2 CENPN AVP PLA2G1B NOS1 BMP7 BRCA2 NCBP1 APOBEC1 ALX1 OGG1 ARNT2 PPIA POLR2A TXNRD1 HCRTR1 CDC42BPB GTF2H2 FGD2 SLC1A5 GCH1 PAICS NEXN PDIA5 FGD6 NDUFS1 NOTCH2 EVL CPSF1 PIKFYVE ALG5 MMP12 NARS1 GRM6 EGFR MYL1 AP3D1 DEFB105B CSAG2 PGD BABAM2 CPT1A ADAMTS8 COX7A2L GTF2A1 SLIT2 GAD1 NSMAF GHRH SLC2A6 SLC32A1 CMPK1 SLC27A2 FASN ST8SIA2 AP2A1 CCT7 ENSA DLG1 BRSK2 HLA-A CARD10 AVPR2 HDAC8 IP6K3 NOTCH4 TARBP2 SLC5A7 EDA2R SYN3 GPAM CLIP1 LAT MAPK11 MRPS12 CEP135 BLVRA PDE4B ARHGEF25 GALNT13 ANXA1 NUP214 G6PC1 COX6C DCK DEFB118 MCM6 PRKAG1 NMUR1 ARHGEF1 CCNG1 SLC7A8 ATP2B4 ATXN2 ARID4A EIF3E ACAT2 THY1 ASNS APOA1 PDSS1 ABCG5 MBD4 POLR2D HMGB2 POLR2C PITPNC1 DIO2 INHBB SLC25A12 FOXO4 PSEN2 E2F4 GNB4 CD22 FADD DUT ACSL4 B3GNT5 RAD17 IL12A CDC6 RPS6 SLC17A7 NRCAM ATP5MC1 NUP107 MCL1 SCEL EIF4E CDC42EP5 TNFRSF10B OPA1 SLC9A1 MMP1 PIK3CG CCL18 RASA1 FGF2 SAG DUSP3 HPRT1 CBLC EIF4G1 POU6F2 DIDO1 VAPB HMOX1 ACOT2 ERCC5 MAPRE1 ANAPC4 KCNMB1 ADIPOQ PPP1CB CCL3 CEP164 COL4A2 PTPRB FGG GH1 ALDH3A1 ERG28 KCNH2 TAPBP PRSS2 CHIA VPS37C ARAP3 MGST3 MC2R DCP1A H2AX ADIPOR2 LARGE1 FN1 IMPA1 GEMIN5 TRPC5 CDH18 NFKBIA GRP SYT1 PTK2 CYCS THG1L G6PD PGLYRP4 CTNNA1 HTR4 ARSJ FANCE PEX7 CTPS1 AMPD3 CLDN18 NLRC4 IFI6 ANAPC7 AMOT ABCD3 SLC6A18 AIFM3 DOLPP1 DLG4 PTEN LMO4 STX2 IGF1 DNMT1 ACHE NDUFA13 UGT2B15 RAD1 ERN2 CXCR2 DNAJC1 AMY1A TNP1 POLR2L GCKR CXCL8 TAF3 LIMK1 ADSS2 UPK2 FGF20 ABCB4 DYNLL2 NLRC3 IDS DDX6

Column: 41598_2018_25357_MOESM4_ESM.xlsx-Pathway_database-Unnamed_11
Caption: we queried the induced DE genes in the MSigDB database32. Nine of the top 1**5**  Supplementary table 5
Genes (1734): GNG11 IFNA17 E2F5 GTF2H1 FEZ2 SLC31A1 CORIN CALML3 MUC21 BCKDK CAMK2A NAP1L4 TLN2 ABCB4 NSDHL SULT1A4 HDAC8 ARHGAP10 HMOX2 CAPNS1 MAPRE1 KIF5C CLDN19 CDC26 ERBB4 GRB2 CSNK2B PIK3CA CILP PSMB3 ARHGEF11 CHAD APOA1 ATP6V1B2 STX3 KNG1 PLOD1 MOB1A PIGN PPP2R1B SPTBN4 GPAA1 CYP2J2 CIDEB SLC6A1 ELOVL5 KCNMB2 ANKRD27 HBB CYP2C19 PIK3CB TSC1 MAP2K2 OASL AIFM3 TRIM28 EXOSC7 HCLS1 HNRNPU THRB CD79A COX7B ARSG MIOX AGRP SLC6A19 MYDGF GTF2E1 SLC1A2 ZMIZ2 MIA3 TMED10 ORC4 CA4 AGGF1 AHR ARHGEF19 SLC25A3 NUP133 UPB1 IGF1R CLN3 RALBP1 TLR2 ARNT2 RPS6KB1 QRFP TPX2 HDAC4 MED12 ALKBH2 F5 ABCF2 PDE6B NELFB CYP19A1 FNTB CYTH3 COX10 CASP6 SHH CCL25 PYDC1 CIDEA TINF2 STMN1 ACOT4 CDK10 GABRR1 EIF3F AIMP1 GSTM2 GSTT2 LRP6 ALMS1 TAS2R43 CSTF2 GNB2 RGMB HNRNPDL ALDH1A2 CSTF1 ATP5PD EPO GALNT6 SLC20A1 NFKB1 CREBBP NFKBIA ALDH9A1 ADRA2B TSPO PTK2 MARK4 GNB5 CSF2RA SLC2A7 FXN ATF2 ARHGEF10L SUPT5H CEL CACNB4 AQP2 PPP2R1A PPP1CC CDK4 CDC42 B3GNT2 TSC2 CCR2 ARHGAP29 PRF1 DEFB127 RALA GNG4 AIFM2 SGPL1 PPP2CA GJB3 CCT3 GUCY2F SPINK5 GABBR1 DLL4 LCAT GLP2R P2RY2 PPT1 ANXA5 KIF2C CCL2 ADRB2 PREX1 CDKN2B COX15 ST8SIA3 TXK ADCY5 CHRNA1 ADAMTS13 COPB2 ACVR2B AMPH BMPR1A VAMP2 DMC1 CCL11 AP3M1 SLC17A8 ADRA2A NRDC OCRL STAT5A H2AZ1 FGF23 HDAC11 B4GALNT2 ARPC2 INHBA GRIK5 AGER DDX54 CHUK ATP6AP1 MPO CYTH1 MCM3 AURKAIP1 PSEN1 ADCYAP1 AGTR2 OXSM AK5 CD22 GREM2 CD1D IQGAP1 GNAQ OGG1 BAK1 COX4I1 HAX1 H2AC8 SOD2 GRK2 KAT7 F13B HLA-DMA PDIA3 ITGAL CPD GNG13 E2F4 ATP5F1A ADCY8 CHST7 PAFAH1B2 ARHGAP11B ANG BRAF TMSB4Y BMP1 APOA2 PPP6R3 SLU7 CD80 RCN1 AKT3 COL13A1 ENSA AVPR1A PDPK1 TLR8 CPE NUP107 PLA2G2C FANCD2 GRIN2A ARIH1 QDPR CD3E HGS GP1BB SASS6 KCNC4 CHN2 IDH1 THY1 BIRC5 CARD8 TBC1D10A ALDH1A3 TNIP1 ODC1 CLN6 ALDH2 PRKAR2B PLG ABCC1 B4GALT1 ERCC3 FGF3 CHRNA4 PKD1 CDX2 CDC23 IMPA1 FGD4 EXOSC1 CX3CL1 GNG2 MPG CAMKK2 POLR1D PTPRK ARHGEF16 LTA4H SUPT16H ADAMTS8 EIF4G3 ERCC6 ACLY KCNE1 IL2RG ZMAT5 BCS1L CEP250 LEFTY2 SLC5A5 SLC16A1 BANF1 ETS1 GCG MSH6 GBP2 CHRM4 DBT PIK3CG ELMO1 ACOT9 MTM1 GLIS2 VAC14 ABT1 G6PC2 AUH ELF4 POLR3H MAP4K5 MFN2 FOXN3 CDC20 NUSAP1 TTK ARAP3 SSR1 LCK H3-3A ERC1 CEBPG GMDS SLC25A16 SRSF12 ALDH3B1 MBIP MAFA SH3GLB1 ARSI SLC17A3 HDGF TNFAIP8 ITCH PRKCB EIF2B1 GRIN2C RGS12 LIN7A CRAT CDK7 SCN2A GHRL ASF1A CDC42EP1 CTNNB1 MCM4 ATP2A2 IGFBP6 PLA2G2E TOP2B MAZ SPDL1 CCNG2 IL22RA2 IL16 ATF4 RAC1 MAGED1 TRIM23 GMNN CASR ALDH1A1 PRKCSH NCOA3 SNAP47 TRNT1 EPAS1 SOCS5 SRC BRCA2 SHC1 RIPK1 F13A1 BID AMY2A CLDN17 BOLL NF2 POFUT1 GRIN2B ALDH5A1 CCNB1 TAS2R4 FANCF HIPK2 ANAPC1 XRRA1 NLRP1 USH2A DAZL HPSE2 AMOTL1 PTGER1 CD4 RASSF9 MAPK3 REXO2 MLH1 CERS5 NAGPA CASP8 ST8SIA2 IL1RAP SRGN COPS3 GPC6 GTF2H2 RAB14 ITGB2 H2AC7 CHRM3 UCHL3 ATF6 PYCARD ACOT1 EVL APPBP2 DDX39A MAP4K1 MYL9 STEAP2 LAX1 ISG20 DUSP7 EDF1 MYO6 APRT SPTB ATP6V0A4 AVPR1B ALDH3A1 GTF2F1 ATP6V0C ARHGEF17 PAK1 DCTN2 PPIC TLR7 PPP1R9B GHSR DCTD SDHA EXOSC8 SULT1C4 GYPC CHST11 KHDRBS1 AVP ADRB1 SYT1 EXOSC6 CHIT1 AVPR2 CDC16 HDAC2 NGFR COPE CLDN16 ACO2 ERCC1 ABCG8 MTA1 PPIA DPM3 PLA2G6 MYL2 DNAJC1 HAT1 RNASE8 ACSL1 PROC CHRM2 GSK3A MDH1 FURIN MAP2K1 PIKFYVE FOXC1 PPP1R2 SEC11A CNPY3 VCP PTHLH RAF1 PTPN6 LAT AKR1C3 C5AR1 FGFBP1 RDH11 DLG4 RSF1 TGFA MRPS10 PPARGC1A NAPG CYP39A1 ICOSLG NCOR1 NT5C AP1M2 TMPRSS15 CREB1 MCHR1 PARD6B GRIP2 TAOK3 RP1 FGF4 TDG FBXO7 EID2 PSEN2 BSND EIF2AK1 ARPC1A FGF22 PAM BRSK2 AFF4 C5 EDA2R TOPORS SLC13A2 MBL2 CXCR4 FBXL3 CDC37 DDX20 ARPC5 GZMB ATF7IP HPD SET HDAC10 IDUA SLC25A4 ADAMTS5 TBCE PDK4 TRAF6 BLM ENDOU FASLG CYP2C9 DGKK CNOT6L RBP2 MACROH2A2 SCEL PDE4C SLC5A2 ATP2C1 TARBP2 ANKH DHFR PHB2 MPI CCL19 TSSK6 IFNGR1 GJA1 IRS1 BSN FAF1 GOSR2 CSN2 DNAJA3 API5 COL16A1 APOBEC1 UGT1A1 SOCS1 PIGH RPA3 GRIN2D AZU1 ABCD4 CBY1 TAPT1 ARSK STAT3 MAPK12 CD81 RRH TIA1 AP2A2 CD3G CDA UGCG STAB1 ANGPTL3 ACTL7B CYP2D6 SNRPG EGF GMPS CHDH SLCO1B3 MDFI STAT2 GCHFR NOS2 NRAP TIMM50 CHRNA2 GGA2 EED F9 DGKA GIT2 EIF2B5 PROZ ABCC6 TNFRSF1A CAV1 CS SRD5A3 DHPS SMCP CENPF TNFSF15 MTA2 FGF5 GALT RAB2A VAPB CDKN2C CST8 NPR1 GEMIN6 ADAM10 CNOT4 CYLD CEP192 ADAMTS4 PDE2A AKT2 HSD17B7 ATP2B4 PRKDC TBXA2R PC NUCB1 ASL PNPLA3 CYP3A4 CDHR2 DBF4 ASB1 MAP3K1 AHSG DAPK3 MRPS35 ARL4A CD28 FHL2 C3 COL25A1 SYTL2 ELOVL3 P2RY11 GPT GPX1 ITGB1 NHERF4 GCLC HNF4G BECN2 AGPAT1 BCL3 MAPT PECAM1 CIAO3 POLR2D NGF CD63 FBN1 CHEK1 DGKE MRPL51 CACNA1A TAF6 CHRNB3 NFAM1 SKP1 ARHGEF2 GNS MBTPS2 INPP5K ATP1A3 B3GALT4 HLA-DPA1 RELA ATP6V1B1 ADORA1 KRT19 DERL2 NFATC2 H2AX NDUFA13 RAB30 ECH1 NDE1 FECH FEN1 LSS CAPN11 MRPS15 ABCA7 LLGL1 ACTR1B GNAI1 DEFB1 KYNU ATRIP DVL3 NHEJ1 SVIL IDH2 ARPC4 DNM2 IL12A PGLYRP4 ACSM5 APPL2 PLOD3 STS FADS1 IL18 IDI2 MYL6B JUNB PRKAR2A SHROOM3 DUSP1 CCKBR MED30 HSPB1 PPP1R1B AGXT LARS2 CTPS1 ARHGAP35 SNU13 POLA1 SLC16A10 ACVRL1 CD47 RAD9A MAOA MICA NRP1 SAA1 PSMA1 CSF1 PICK1 GRM7 DOCK4 BATF3 DKC1 ORC6 ID3 APLP1 BCLAF1 PFAS MAPK9 MTMR1 NFKBIL1 MAP3K14 APBB1 CENPO ALG5 STUB1 PIK3R4 POP1 PI4K2A UMPS IL6 ALOX15 MAN1A2 POLR2H PMAIP1 TUBA3C SLC25A13 KCNQ1 AKT1 NLRP3 NOD1 INHBE ITGA1 GLIS3 DPM2 ABCB8 EIF2B4 SLC5A1 CYP2C18 CPOX ZFYVE16 MAPK1 NCF2 DHCR24 HELLS CSTF3 MED14 SCG2 TPM1 NCBP2 PTPRC CACNA1D CRY2 SMARCE1 MAD2L1 RASA1 ATP1A2 NLRC4 SEC61G CALCOCO1 CBX1 PCBP4 CLIC4 POLG2 MSTO1 NBN EIF5A BCL2 MAPK13 SLC16A8 POLR2F ADH7 HPSE ARL8A DEFA6 PRKAG1 APEX1 ABCA9 MCM5 ATP5PF PCYT1B PSMA2 AQP9 KCNC3 DUSP6 PIGA EIF4E3 CRH RGS1 C2 CPA2 CCDC88C AP2S1 E2F6 RIGI SLC6A5 E2F1 CCND3 BMP5 OPN4 GSTA2 CPT1A PSMA5 OGT NUP210 TLR4 HNF1A HEXB RHO FLAD1 CARD10 HLA-DQA1 AGO1 GGCT SLC22A12 DEFB106A GUK1 TXNRD2 IL1RN GAP43 KAT6B F2RL2 FCN1 BPY2 FAAP24 EGFR FGF8 EPS8 SRP9 CAMK2G MAP2K4 TNP1 ALG2 PRKACG ADRA2C ETNK1 MTRR CCR9 AP2M1 CTSG DEDD2 CDK5 AP1S1 CRP APOM CSF3 ADH4 DMXL2 NOTCH4 PCSK1 ADIPOR1 ART3 TRA EREG TOP2A FGD5 CCT8 DAP3 FADS2 ALDH7A1 EIF2B2 ANAPC5 SLC15A3 FOXL2 ACADSB UTP4 GNB3 PAFAH1B1 JUN SELL DUSP3 ABL2 MVD GSTZ1 HLA-DRB1 TGFB1 SPRR2D HNMT EIF1AX CLCN3 GALNT14 PPM1A EIF4E1B YWHAH ALDH4A1 UGT1A3 ADAMTSL4 NDUFS2 SLC7A9 RB1 SMUG1 CASP3 RER1 PIGG MLST8 DMPK EXTL2 CARTPT PPARA IL12B SLCO4A1 UGT1A8 CASP9 DCTN3 PARVA NUMA1 IKBKB ABL1 GRM4 ADSS2 AP2B1 ANLN NAE1 EHHADH TRPC6 ESPL1 SLC38A5 GNAI2 GMPR POLR3A SLC31A2 CREBZF MYL11 PDK1 EEF1E1 BRSK1 ATP7B ADCY9 RBX1 CCDC88A TNNT2 HLA-B ORC5 LIPG ACR PCNA NUP62 ARF6 CDSN CYP3A5 TBX2 MT3 MEF2C MMP9 CABP5 LSM11 TRIP6 NLRP12 DPM1 MTMR6 CNP KIF23 APOA4 DNAJC3 CAMK2D CYP17A1 MAN2B2 IL12RB2 PRKCI VPS37D ACP6 ABCD2 PSMA4 IGF1 EEF1A1 FGF20 DPEP1 BMAL1 ME1 CSF2 CPSF1 MAP3K9 ALDH3A2 COL14A1 KIF11 ORAI1 NR4A3 CLP1 PEX2 PRKAR1B HEMK1 HRAS PREX2 NUP153 AOC3 INPP5E COX7A2L ELOB PIK3C3 PEX19 PFDN1 PIF1 KLK8 UBE2G1 PSMA3 DUSP4 SLC2A1 AGPAT3 PCDHB16 POLR2B HCRTR2 GML ASAH1 KCNIP1 B4GALT4 F10 CNDP1 MPP2 CA6 EIF3J GPR119 NUDT4 OR10A5 SLC27A5 HLA-A CRB1 ARHGEF9 CA2 PPP1R8 XDH TP53 AMPD3 CACNA1S SLIT2 NDUFB6 ITGAE GPAT2 CFHR1 MED4 HRH3 NR1D1 EZR SERPINA7 DNM1L TSHR MID1IP1 CDS1 INS MAPK7 EIF4A2 RAB7A LYN POLD2 ENAH MAP1S PRKAG2 EBI3 ARID5B NUP35 TICAM2 CCKAR ACTG1 METAP2 SPRR1A CSGALNACT1 CD3D AKT1S1 CYP11A1 FARSA GAPDHS EXTL3 BRPF3 ASIP KCNK1 TGFB2 ADRA1A EIF2AK3 RND1 LAMP3 GTF3C4 ATP5MC2 CA3 ARFIP1 ANAPC11 REG3A CDH1 MALT1 SLC35A2 ABCC8 UBE2V2 UNC5B DTX1 DUSP8 CYP24A1 KCNAB2 PIK3C2A PRKAA2 APOBEC2 CCNK GABRB3 DDX3X MYOM1 CACNA1F CNTNAP1 ABCB6 KCNK6 GNG10 IFNK TUBGCP6 NMNAT1 TNPO1 ST3GAL6 AP1G1 SLC13A4 EPB41 BLVRA DYRK3 NNMT VCPIP1 KAT6A EIF4EBP1 MAVS AP4B1 COL2A1 TFDP1 CSF1R CPT1B MYH14 IFI16 FXYD4 MRPS14 BIN3 CYFIP1 MAP3K20 SLC17A5 SHROOM2 SNTB1 JAK1 CA12 BAIAP3 IFRD1 IFNA6 EXO1 UGT2B15 TAF3 HK1 BTRC SMARCA5 LDB1 ADAM11 IL1RAPL1 ACTL6B GTF2I PRMT8 AP3B1 ARAF PYGM VEGFC SQSTM1 RAD21 NFATC1 MYBPH GCK SIRPG GCH1 POLR3B IFNAR2 SOD1 GNAL SKAP2 CALD1 DDAH1 HDAC1 GCNT3 CDKN1C EIF2B3 TPI1 NCK1 EGFL8 PANK3 MET SMTN ALDOA RPL14 ALB CTH CHST4 NRXN1 ATP6AP2 AP4E1 DLX2 GFI1B CD72 CDKN1A BNIP3L CALML5 MAGI2 DEGS1 MATK GNPDA1 TUBA1A NCBP1 PSMA6 PHKA1 GRM8 RNF135 VPS9D1 DCP1B MYH9 INTS7 LIMA1 SIRT1 IFNA2 CLASP1 SLC22A3 CEBPD CPSF2 CDK2 HYAL1 IL4 GRIN1 IL3 CDKN1B ST6GALNAC3 RPS27A SLC2A4 COPZ1 RIPPLY2 NOP14 ENTPD4 M6PR BCCIP FGD1 SLC29A2 HLA-DQA2 SLC9A7 DAXX P3H4 MRC1 LIF HEPH PGGT1B EHMT1 NFKBIE IL21 ASIC1 SDF2 ABCC4 AKR1A1 DDR2 PSMD11 COL4A3 MMP13 CHMP1A XRCC5 NUFIP1 CALCA ATG4A FGF9 SLC6A8 BAD RAB9A ITPR3 DUSP9 VARS1 DHX15 NAGK ERCC2 AGAP2 PTPRA BCL6 TPD52L1 SIRT2 GGT7 DPYSL2 LAMC1 IL10 DLG2 UGT2B28 GLA OAZ1 GATAD2A ELANE GNPNAT1 ACTN4 PIK3R1 FYN AKR7A2 STX12 SNAP25 ASPA CDC6 SNAPIN RNMT FLNA ICAM1 DCN CYP8B1 SORBS3 POLR2E AKAP4 HLA-DOB TNFSF12 APC RFC4 PRKCA NF1 PSMA7 BTC ABCD3 IPO5 FOS CAMK4 SMAD2 ATP6V1F LDLRAP1 RFC2 MAPK14 YKT6 JUND POLR3C PKP1 TPP1 CDH13 GYS2 ACSL5 CAPN9 ERCC4 SERPINF1 GLI2 TNFSF13 BCL2L10 CDT1 EIF2S2 AKR1C4 CHRM1 CDO1 GRK6 PITPNM1 AGO2 SLC44A3 B4GALT5 DNMT3A CDC42EP2 NFYB RAD51 ATP5F1D POLD4 CACNA2D1 RAP1GAP2 CASP1 SLC35B2 NR3C1 CFHR3 EFHC1 ATP6V0B MAPK8 ENO3 KIF1B LRPPRC SUZ12 EXT1 ATP8B1 ORM2 GNB1 BCHE SLC1A6 HLA-DRA DFFB IPO7 POLR1B DHX16 NDC80 BNIPL PF4V1 IL5 UGP2 YES1 TONSL PLA2G2D GGCX FGF1 STAT1 RAB11FIP5 TRAF2 IPCEF1 INSR CACNG8 CHPF APOC2 EARS2 LMO4 KCNA5 TJP1 SLC39A3 SIRT6 CD40LG UBE2N CYP7A1 PGLS AKAP3 BAG1 KPNB1 B3GNT5 GTF2H3 SF3B3 F2R TAF4B NOTCH3 KCNJ12 GNA14 PLCB3 PFKL MAP3K10 TUSC3 CDC42EP5 SLC13A5 ADCYAP1R1 CTDNEP1 BMP6 MASP1 ACOX1 CHST13 CBL UPK3A TRAT1 HLF NR1H4 NUCLEOLIN SPI1 PPP2R5A LEP EPM2A BIRC2 MDC1 CA5A GSK3B PDE4B CD99 RPP38 CPA3 MTHFD2 CEP164 NOS3 COASY ALG6 DNM1 ATM GJA10 CDKN2A SMAD3 ADCY6 ANAPC4 MYO18A SLC25A14 AMBP RAMP1 MDM2 CDK6 OMD PRIM1 CNOT7 ARNT LARGE1 AFMID COLQ GDF1 NDUFS1 CALM2 CCL5 MMP10 ARG1 CACNB1 ENPP7 ARID1B NPC2 ATP7A EXOSC3 ABCB1 BCL2L1 CYP2A7 ZNF675 SLC47A1 MED17 ATIC H2BC3 APBA1 FGB GBF1 COL4A4 ARHGDIB AGRN DDX11 ALDH1B1 IFNG GLB1 FOXD1 ADCY7 AMY1B PAK2 STAB2 NRAS YOD1 LSM3 SCN7A PCYT2 BIRC3 MGAT3 SELP UGGT1 ADORA2A CADM1 HMGB1 INHA CCND1 SYP CD34 GET3 PDSS2 BAX EPYC GPAT4 SLCO1B1 CHRNB2 DHX38 ADD2 OPN1SW MCM7 HTATIP2 MGAM AWAT2 ENOPH1 MYO3A SLC1A3 CHRND YWHAB MAPKAPK2 KIN NOD2 CSNK1G2 FSHR TSG101 NCK2 POLG CSNK1A1L H1-7 CRK ECE2 ABCB7 C8G RTN4 HBQ1 HADHB ADRA1B IL2RB PLCE1 COPG1 BCL10 HTR5A GALK1 ADD3 PLA2G4A PLA2G2A SCN5A MGAT5 APOF CANX BCAR1 GHR CBFB CTBP1 GLMN NUP188 SERPINI1 UHMK1 CAV2 ARFGEF2 F2 GBA2 FOXP3 LIG3 NFKB2 SLC25A15 COL4A1 PPP3CB CASP7 CCP110 CLTA ALAS2 USP1 CH25H AFAP1L2 DKK1 ADAM12 BTG4 NPC1 CCND2 SLC22A5 HNRNPA1 LAMTOR5 DPYSL5 VIP AP1AR CDC7 SCAMP2 ALG1 YJU2B OLA1 POLR2L PCYT1A CDC25A CBX4 RTP4 SARDH MAP3K7 BMPR1B CFTR C3AR1 CYCS FMOD BUB1B PPOX LATS1 CD40 NAA50 NOLC1 ATP6V0D2 ATP5MC1 HDAC6 B3GALT2 CASP4 CYP46A1 ANXA4 AKAP1 CCL17 SLC40A1 TRPC7 CTSB SLC7A5 HLA-DPB1 NASP CDH2 RAP1A SEMA5A CRTAM POLD1 RCC1 YWHAG DNASE1L3 DDX56 CLCN4 PACS1 PSENEN AQP1 CROT APOE TKFC MED21 ERCC8 ALDH1L1 COL7A1 AKR1B1 IFI27 CTNNBL1 IFI6 EPN1
